Paper: PMC2901331
Source: Rummagene, which extracts columns of genes from supplementary tables. Genes are given as human symbols even where the study used another organism, and not in the table's order.

Column: pone.0011483.s007.xls-gene_list-Gene_Symbol
Caption: human embryonic fibroblasts [19] was discovered (Figure 1A, for a complete gene list see **Table S1**)  H3K27me3 targets among the 10% most under expressed genes in MM, MGUS and MM stage III, corresponding to figure 1a, 1b and 1c. Complete gene list of H3K27me3 targets (Bracken, Dietrich et al. 2006) among the 10% most under expressed genes in MM (Zhan, Hardin et al. 2002), MGUS (Zhan, Barlogie et al. 2007) and MM stage III (Agnelli, Fabris et al. 2007), corresponding to figure 1a, 1b and 1c.(0.33 MB XLS)  Click here for additional data file
Genes (2116): A4GNT, AANAT, ABAT, ABCC12, ABCC8, ABCG1, ABCG4, ABCG5, ABCG8, ABI3, ABLIM2, ACAN, ACAP1, ACER2, ACHE, ACKR1, ACOXL, ACR, ACSL6, ACSM1, ACSS3, ACTA1, ADA2, ADAM21, ADAM23, ADAMTS15, ADAMTS8, ADAMTSL2, ADCY1, ADCY4, ADCY8, ADCYAP1, ADGRA1, ADGRB3, ADGRD2, ADGRF3, ADGRF5, ADGRG3, ADGRG5, ADGRG7, ADGRL3, ADGRV1, ADIPOQ, ADORA1, ADRA1A, ADRA2A, ADRA2B, ADRA2C, ADRB1, ADRB3, AFAP1L2, AGAP2, AGAP4, AGXT, AHNAK2, AHRR, AHSG, AHSP, AIF1, AIFM3, AK4, AKNA, ALDH1A2, ALDH1A3, ALDH1L1, ALDH3A1, ALDH3B2, ALDH5A1, ALK, ALOX12B, ALOX15, ALOX15B, ALOX5, ALPG, ALPI, ALX1, ALX3, ALX4, AMBP, AMER2, AMER3, AMN, AMPD3, ANGPT4, ANKRD18A, ANKRD20A1, ANKRD34B, ANKRD60, ANO2, ANOS1, AOC3, AP1G2, AP1M2, APC2, APLNR, APLP1, APOA4, APOBEC3A, APOL3, APOL4, AQP1, AQP10, AQP12B, AQP2, AQP5, AQP9, ARHGAP27, ARHGAP45, ARHGAP8, ARHGDIG, ARHGEF15, ARHGEF19, ARHGEF3, ARHGEF4, ARHGEF7, ARMC3, ARMCX2, ARX, AS3MT, ASB10, ASCL1, ASCL2, ASIC2, ASIC4, ASS1, ASTL, ASTN1, ASTN2, ATAD3C, ATCAY, ATF3, ATOH1, ATP12A, ATP1A3, ATP1B2, ATP2B2, ATP2B3, ATP4A, ATP8A2, AVPR1A, AVPR1B, AXIN2, AZGP1, B3GAT1, B3GAT2, B3GNT3, B3GNT5, B3GNT6, B4GALNT2, B4GALNT3, BAHD1, BAMBI, BANF2, BARHL1, BARHL2, BARX1, BARX2, BCAN, BCL11B, BCL2L14, BEGAIN, BEND4, BEST2, BEX2, BHMT, BIK, BMP8B, BMX, BPI, BPIFA2, BPIFA3, BPIFB1, BPIFB3, BPIFB6, BRINP2, BSND, BTK, BTNL2, BTNL9, C10orf71, C11orf21, C14orf39, C16orf78, C1QL2, C1QL4, C1QTNF4, C1orf210, C1orf87, C20orf204, C22orf31, C2CD4A, C2CD4C, C3orf22, C4A, C4BPA, C4BPB, C6orf141, CA14, CA4, CA5A, CA7, CA8, CABP1, CABP2, CABP7, CACNA1A, CACNA1D, CACNA1E, CACNA2D2, CACNA2D4, CACNG1, CACNG2, CACNG4, CACNG7, CACNG8, CADM3, CADPS, CALCA, CALCB, CALCR, CALHM1, CALHM3, CALML3, CALML5, CALML6, CALY, CAMK2B, CAMK2N2, CAMKV, CAMTA1, CAPN14, CARD14, CARMIL2, CARMIL3, CARTPT, CASKIN1, CASQ2, CASR, CBFA2T3, CBLN1, CBX2, CCDC177, CCDC183, CCDC185, CCDC27, CCDC63, CCDC85A, CCDC88C, CCK, CCKAR, CCKBR, CCL11, CCL16, CCL17, CCL19, CCL22, CCL23, CCL25, CCL3, CCL3L1, CCL4, CCM2L, CCNA1, CCND2, CCNO, CCR1, CCR2, CCR4, CCR5, CCR7, CCR9, CD177, CD180, CD1D, CD1E, CD207, CD209, CD22, CD244, CD247, CD34, CD38, CD3D, CD3E, CD3G, CD4, CD40, CD48, CD53, CD70, CD79B, CD80, CD86, CD8B, CD93, CDCP1, CDH1, CDH16, CDH22, CDH23, CDH3, CDH4, CDH5, CDHR1, CDK18, CDK5R2, CDKN2A, CDO1, CDRT4, CDS1, CDX2, CDX4, CEACAM20, CEACAM3, CEACAM4, CEACAM7, CEACAM8, CELA3B, CELF3, CELF4, CELSR1, CENPI, CERCAM, CERS3, CFAP100, CFAP263, CFAP61, CFAP65, CFAP92, CFC1, CGB5, CGREF1, CHAT, CHD5, CHL1, CHMP4C, CHN2, CHP2, CHRD, CHRDL1, CHRDL2, CHRFAM7A, CHRM1, CHRM4, CHRNA4, CHRNA6, CHRNB4, CHRND, CHST1, CHST13, CHST15, CHST4, CIDEA, CIITA, CILP, CIMAP3, CIMIP1, CIMIP4, CIROZ, CKM, CKMT1B, CLCNKB, CLDN3, CLDN5, CLDN7, CLDN9, CLEC10A, CLEC3A, CLEC4C, CLEC4F, CLEC4G, CLEC4M, CLIC5, CLIC6, CLNK, CLPS, CMKLR1, CMTM5, CMTM8, CNDP1, CNFN, CNGB1, CNMD, CNNM1, CNPY1, CNR1, CNTFR, CNTN1, CNTN2, CNTNAP3, COBL, COCH, COG2, COL11A2, COL14A1, COL17A1, COL19A1, COL20A1, COL23A1, COL25A1, COL26A1, COL27A1, COL2A1, COL4A3, COL4A4, COL9A2, COLEC12, COMP, CORO2A, CPB2, CPLX2, CPN1, CPNE5, CPNE6, CPVL, CPZ, CR1, CRABP1, CRACDL, CRB2, CREB3L3, CRHBP, CRHR1, CRHR2, CRIP3, CRLF1, CRMP1, CRTAC1, CRYBA2, CRYBB2, CRYBB3, CRYBG2, CRYGB, CRYGC, CRYGD, CRYGN, CRYM, CSAG1, CSF3R, CSH1, CSH2, CSMD3, CSNK2A1, CSNK2A3, CST6, CST7, CST8, CST9, CSTL1, CTLA4, CTNNA3, CTSE, CTSH, CUX2, CX3CL1, CXCL1, CXCL14, CXCL16, CXCL17, CXCR2, CXCR4, CYP11A1, CYP11B1, CYP11B2, CYP19A1, CYP1A1, CYP1A2, CYP21A2, CYP24A1, CYP26B1, CYP27B1, CYP27C1, CYP2A13, CYP2B6, CYP2E1, CYP2F1, CYP2J2, CYP2S1, CYP3A4, CYP3A43, CYP3A7, CYP4F11, CYP4F22, CYP8B1, DAGLA, DAO, DBH, DBX2, DCANP1, DCDC2, DCLK1, DCST1, DDC, DDX25, DEFA1, DEFB104A, DEFB124, DEFB126, DEGS2, DGAT2, DGKG, DHDH, DHRS2, DIO3, DIPK2B, DIRAS2, DKK2, DLEU7, DLGAP3, DLGAP4, DLK1, DLK2, DLL3, DLX3, DLX4, DLX5, DMBT1, DMKN, DMRT1, DMRT2, DMRT3, DMRTA1, DMRTA2, DMRTC1, DMTN, DNAH10, DNAH11, DNAH17, DNAH5, DNAH8, DNAJA4, DNAJB8, DNAJC5G, DNAJC6, DNMT3L, DOC2B, DOCK3, DOK5, DOK7, DPEP1, DPYS, DRC5, DRD1, DRD2, DSCAML1, DTX1, DTX3, DUOX1, DUOX2, DUOXA1, DUOXA2, DUSP26, DUSP9, DYDC2, DYSF, EBF4, ECEL1, ECRG4, EDAR, EDARADD, EEF1A2, EFCC1, EFNA1, EFNA2, EFNA3, EFNB3, EGFL6, EGFL7, ELAVL3, EMILIN3, EMX1, EMX2, EN1, EN2, ENPP6, ENTHD1, ENTPD3, EOMES, EPHA10, EPHA6, EPHA8, EPHB1, EPN3, EPO, EPS8L1, EPX, ERBB3, ERC2, ERG, ERN2, ESPN, ESR1, ESRP1, ESRRB, ESX1, ESYT3, ETNPPL, EVA1C, EVX1, EYA2, FA2H, FABP1, FABP7, FADS6, FAM107A, FAM110D, FAM124A, FAM149A, FAM151A, FAM162B, FAM163A, FAM187B, FAM3B, FAM43B, FAM81A, FAT2, FBN3, FBP1, FBP2, FBXL16, FBXO27, FBXO39, FCAMR, FCER2, FCGBP, FCGR1A, FCGR3A, FCGR3B, FCN1, FCN2, FERD3L, FETUB, FEV, FEZF2, FFAR1, FFAR2, FFAR3, FFAR4, FGD3, FGD5, FGF11, FGF17, FGF19, FGF21, FGF23, FGF3, FGF4, FGF6, FGF8, FGFBP1, FGFBP2, FGG, FLT3, FLT4, FMOD, FNDC1, FNDC5, FNDC9, FOLR1, FOLR2, FOLR3, FOXA1, FOXA2, FOXB1, FOXD3, FOXD4, FOXD4L1, FOXD4L3, FOXD4L4, FOXE1, FOXE3, FOXG1, FOXJ1, FOXL2, FOXN1, FOXN4, FOXQ1, FRG2, FRMD3, FRMD4A, FRMD4B, FRMPD1, FRMPD2, FRRS1L, FSCN2, FSTL4, FUT1, FXYD6, FXYD7, FZD3, G0S2, G6PC1, GABBR2, GABRA2, GABRA4, GABRD, GABRR1, GAD1, GADD45G, GAL, GAL3ST1, GAL3ST3, GALNT16, GALNT9, GALP, GALR1, GALR2, GALR3, GARIN1B, GARIN3, GARIN4, GAS2, GAS2L2, GASK1A, GAST, GATA2, GATA3, GATA4, GATA6, GBX2, GCA, GCK, GCKR, GCM1, GCM2, GDA, GDAP1L1, GDF10, GDF2, GDF7, GFI1, GFRA1, GFRA2, GFRA3, GFRA4, GGT6, GH1, GH2, GHRH, GHRHR, GHSR, GIMAP8, GIPC2, GJB2, GJB3, GJB4, GJB6, GJD2, GJD4, GLB1L3, GLP1R, GLS2, GNA14, GNAO1, GNAZ, GNG13, GNG4, GNG7, GOT1L1, GP9, GPHB5, GPR101, GPR12, GPR149, GPR153, GPR15LG, GPR179, GPR25, GPR32, GPR35, GPR42, GPR45, GPR50, GPR55, GPR6, GPR61, GPR63, GPR68, GPR83, GPRIN2, GPX5, GPX7, GRAP2, GRB7, GREB1L, GRHL2, GRHL3, GRIA1, GRIA2, GRIA3, GRID2, GRIK5, GRIN1, GRIN2B, GRIN2C, GRIN2D, GRIN3A, GRIP2, GRK3, GRM1, GRM2, GRM4, GRP, GSC, GSC2, GSG1L, GSTA1, GSTA2, GSX1, GSX2, GUCA1A, GUCA2B, GUCY1A2, GUCY2D, HAAO, HAMP, HAND1, HAO2, HAP1, HAPLN2, HAS1, HBA2, HBM, HBZ, HCAR1, HCK, HCRTR2, HDC, HECW1, HES2, HEY2, HHIPL1, HID1, HLA-A, HLA-DOA, HLA-DQA1, HLA-DQA2, HLA-DQB1, HLA-DQB2, HLA-F, HLA-G, HLF, HMCN2, HMX1, HNF4A, HOXA10, HOXA13, HOXA9, HOXB13, HOXB8, HOXB9, HOXC10, HOXC11, HOXC12, HOXC13, HOXC4, HOXC5, HOXC6, HOXC8, HOXC9, HOXD1, HOXD10, HOXD11, HOXD12, HOXD13, HOXD3, HOXD4, HOXD8, HOXD9, HPCA, HPCAL4, HPSE2, HRC, HRG, HRH3, HRK, HS3ST4, HSPA12B, HTR2C, HTR6, HVCN1, HYDIN, IFI30, IFNA1, IFNA10, IFNA13, IFNA14, IFNA17, IFNA2, IFNA21, IFNA5, IFNA7, IFNA8, IFNL1, IFNL2, IFNL3, IFNLR1, IGDCC3, IGDCC4, IGF2, IGFBP1, IGFBP2, IGFL1, IGFL2, IGFL3, IGL, IGSF21, IGSF3, IGSF9, IGSF9B, IHH, IHO1, IKZF1, IKZF3, IL12RB2, IL17RB, IL1R2, IL1RAPL2, IL1RN, IL20RA, IL22RA1, IL25, IL27RA, IL2RB, IL2RG, IL3, IL36A, IL36B, IL36G, IL36RN, IL37, IL38, IL5RA, ILDR2, INA, INPP5D, INSL6, INSM1, INSRR, IQCF2, IQSEC2, IRF5, IRF6, IRF8, IRS4, IRX3, IRX4, IRX5, ISL1, ISLR, ISLR2, ISM1, ITGA8, ITGB2, ITGB4, ITIH1, ITIH6, JAG2, JAK3, JAKMIP1, JPH1, JPH3, JPH4, KALRN, KANK4, KBTBD11, KCNA3, KCNC3, KCND3, KCNE3, KCNH2, KCNH4, KCNIP1, KCNIP3, KCNIP4, KCNJ10, KCNJ9, KCNK10, KCNK13, KCNK17, KCNK3, KCNK4, KCNQ1, KCNQ3, KCNS2, KCNS3, KCNT1, KCP, KIF12, KIF1A, KIF21B, KIF5A, KIRREL2, KISS1R, KL, KLC3, KLF1, KLF15, KLF8, KLHDC4, KLHDC8A, KLHL14, KLHL26, KLHL6, KLK1, KLK15, KLK2, KLK4, KLK9, KLRG2, KNCN, KNG1, KRT1, KRT13, KRT14, KRT16, KRT17, KRT18, KRT2, KRT20, KRT25, KRT26, KRT27, KRT28, KRT3, KRT31, KRT32, KRT33B, KRT35, KRT37, KRT4, KRT5, KRT6A, KRT6C, KRT71, KRT72, KRT73, KRT74, KRT75, KRT76, KRT77, KRT78, KRT82, KRT83, KRT84, KRT85, KRT86, KRT9, KRTAP10-1, KRTAP10-10, KRTAP10-11, KRTAP10-12, KRTAP10-2, KRTAP10-4, KRTAP10-5, KRTAP10-6, KRTAP10-7, KRTAP12-1, KRTAP12-4, KRTAP17-1, KRTAP5-1, KRTAP5-11, KRTAP5-2, KRTAP5-5, KRTAP5-7, KRTAP5-8, KRTAP9-3, KRTAP9-4, KRTAP9-9, KRTDAP, L1CAM, L1TD1, L3MBTL1, L3MBTL4, LAD1, LAMC3, LAMP5, LANCL3, LAPTM5, LARGE2, LBP, LBX1, LCN1, LCN10, LCN2, LCN6, LCP1, LDLRAD4, LEP, LGALS12, LGI1, LGI2, LGI3, LGR5, LGR6, LHCGR, LHFPL3, LHFPL4, LHPP, LHX1, LHX2, LHX3, LHX5, LHX6, LHX8, LHX9, LILRB2, LIMCH1, LIN28A, LINGO1, LINGO4, LIPG, LLGL2, LMAN1L, LMO2, LMX1A, LMX1B, LONRF2, LONRF3, LPAR5, LPL, LRAT, LRG1, LRP2, LRP5, LRRC18, LRRC4B, LRRC55, LRRC74A, LRRC9, LRRK1, LRRN2, LRRN4, LRRTM1, LSP1, LSR, LTA, LTF, LY6H, LY75, LY9, LYNX1, LYPD2, LYPD5, LYZL4, LYZL6, MACROH2A2, MAG, MAL, MALL, MAOA, MAP6, MAP7D2, MARCO, MARK1, MAST1, MAT1A, MATN4, MC3R, MCEMP1, MCF2L, MCF2L2, MCHR2, MCOLN2, MCOLN3, MDFI, MECOM, MEGF10, MEGF11, MEI1, MEOX2, MIP, MIXL1, MKX, MLC1, MLN, MLNR, MMEL1, MMP15, MMP24, MMP9, MNX1, MOG, MOGAT1, MOGAT2, MOGAT3, MOS, MPO, MPZL2, MRAP2, MRC1, MRGPRD, MRGPRE, MRGPRG, MRGPRX1, MRGPRX2, MROH7, MRPL23, MSI1, MSLN, MSMB, MST1, MSX2, MT1A, MT1B, MT1F, MT1G, MT1H, MT1M, MT3, MT4, MUC12, MUC20, MUC3A, MUC3B, MUC4, MUC5AC, MUC5B, MUCL3, MYBPC1, MYH11, MYH6, MYH7, MYL2, MYL7, MYO15B, MYO1A, MYO5B, MYO5C, MYO7B, MYOD1, MYOG, MYOM2, MYT1, N4BP3, NAALADL1, NAPSA, NAT16, NAT8, NCALD, NCAM1, NCF4, NCKAP1L, NCR2, NCR3, NDNF, NDRG2, NDRG4, NECAB1, NEFH, NEFL, NEFM, NEK5, NELL1, NETO1, NEU2, NEU4, NEURL1, NEUROD1, NEUROD2, NEUROG1, NEUROG2, NEUROG3, NFAM1, NFASC, NFATC1, NFE2L2, NFIB, NGB, NGEF, NGF, NGFR, NHERF4, NHLH1, NHLH2, NINJ2, NIPA1, NKAIN1, NKAIN2, NKAIN3, NKAIN4, NKD1, NKD2, NKG7, NKPD1, NKX2-1, NKX2-2, NKX2-3, NKX2-5, NKX2-8, NKX6-1, NKX6-3, NLRP12, NLRP6, NMNAT2, NMRK2, NMU, NMUR1, NNMT, NODAL, NOL4, NOL4L, NOS2, NOS3, NOTCH4, NOXO1, NPAS3, NPAS4, NPBWR1, NPBWR2, NPFFR2, NPHS1, NPHS2, NPL, NPM2, NPNT, NPPB, NPPC, NPTXR, NPW, NPY, NPY2R, NPY5R, NR2E1, NR5A1, NRCAM, NRN1, NRROS, NSG1, NT5C1A, NTF4, NTN1, NTN3, NTNG1, NTRK1, NTRK3, NTSR1, NTSR2, NUDT10, NXF3, NXN, NXPH2, NXPH3, NXPH4, OBP2A, OBP2B, OBSCN, OCA2, OCLN, OLFM2, OLFML1, OLIG1, OLIG2, OLIG3, ONECUT1, ONECUT2, OPRD1, OPRK1, OPRL1, OR10AD1, OR10G2, OR13J1, OR1G1, OR1J2, OR1J4, OR1L8, OR1N2, OR2AT4, OR2C1, OR4D1, OR52W1, OR6B2, OR6B3, OR6S1, OR8B8, OR8S1, ORM1, ORM2, OSGIN1, OTOF, OTOG, OTOP1, OTOP2, OTOP3, OTOS, OTP, OTULINL, OTX1, OTX2, OVOL1, OVOL2, OXCT2, OXGR1, OXT, P2RX3, P2RY2, PABPC1L2A, PACSIN1, PADI1, PADI2, PADI4, PADI6, PAEP, PAK1, PAK5, PAK6, PALD1, PALM, PAPLN, PAPOLB, PAQR9, PARM1, PARS2, PARVG, PAX1, PAX2, PAX3, PAX4, PAX5, PAX7, PAX8, PAX9, PCBP3, PCDH1, PCDH12, PCDH17, PCDH19, PCDH20, PCDH8, PCDHB10, PCK1, PCLO, PCOLCE2, PCSK1, PCSK2, PCSK9, PDCD6, PDE1B, PDE2A, PDE3B, PDE4C, PDE4DIP, PDE6B, PDE8B, PDGFB, PDIA2, PDYN, PDZD4, PEBP4, PENK, PFKFB1, PGA3, PGA5, PGBDF, PGC, PGLYRP3, PGR, PHF19, PHOX2A, PHOX2B, PHYHIP, PIGR, PIGZ, PIK3C2B, PIPOX, PITPNM3, PKD1L2, PKD2L1, PKLR, PKP1, PLA2G10, PLA2G12B, PLA2G1B, PLA2G2A, PLA2G2D, PLA2G3, PLA2G4E, PLA2G7, PLAAT2, PLAAT5, PLB1, PLCL2, PLEKHA7, PLEKHG5, PLGLB2, PLIN5, PLP1, PLXNA4, PLXNC1, PMP22, PNMA2, PNMA3, PNMA6A, PNMT, PNOC, PNPLA5, PNPLA7, PODXL, PODXL2, POMC, PON1, POU2AF1, POU2F2, POU2F3, POU3F2, POU3F3, POU4F1, POU4F2, POU4F3, PPFIBP2, PPIAL4A, PPL, PPM1E, PPP1R14C, PPP1R14D, PPP1R16B, PPP1R1A, PPP1R1B, PPP1R9A, PPP3R2, PRAC1, PRDM12, PRDM13, PRDM14, PRDM16, PRDM7, PREX2, PRF1, PRG3, PRKAG2, PRKCG, PRKCH, PRKCZ, PRLHR, PRLR, PRMT8, PRODH, PROK1, PROK2, PROKR1, PROKR2, PROM1, PRPH, PRPH2, PRR15, PRR15L, PRR18, PRSS16, PRSS2, PRSS22, PRSS3, PRSS33, PRSS36, PRUNE2, PRXL2A, PSD, PSD2, PSMB9, PTCHD1, PTCHD3, PTCHD4, PTF1A, PTGDR, PTGER3, PTGFRN, PTGIS, PTH1R, PTH2R, PTMA, PTP4A3, PTPN20, PTPN3, PTPN5, PTPRN, PTTG2, PVALB, PXT1, PYDC1, PYY, QRFPR, RAB11FIP4, RAB37, RAB39B, RAB6B, RAET1L, RAG1, RAI2, RAMP2, RAMP3, RAP1GAP, RAP1GAP2, RAPGEF3, RARB, RARRES2, RASAL1, RASGEF1A, RASGEF1B, RASGEF1C, RASGRP2, RASIP1, RASL10A, RAX, RBBP8NL, RBFOX3, RBP3, RBP4, RBP7, RCSD1, RD3, RDH13, RDH16, REEP1, REM1, REPS2, RET, RETREG1, RFPL3, RFX4, RFX6, RGMA, RGPD5, RGPD8, RGR, RGS14, RGS22, RGS6, RGS8, RGSL1, RHBDL3, RHBG, RHCE, RHCG, RHD, RHEX, RIBC2, RIMS4, RIPK3, RIPK4, RIPPLY3, RLBP1, RNASE11, RNASE9, RNF175, RNF183, RNF39, ROBO3, ROPN1, RORB, RORC, RP1L1, RPL22, RPL27, RPP25, RPRML, RRN3, RSPO1, RSPO2, RSPO3, RTBDN, RTN1, RTN4RL1, RTN4RL2, RTP1, RUBCNL, RUNX3, RXRG, RYR1, RYR3, S100A7, S100A8, S100A9, S100B, SAA1, SAA2, SACK1A, SACK1F, SAG, SAMD11, SASH3, SATL1, SCAND3, SCG3, SCGB1C1, SCGB1D1, SCGB1D2, SCGB1D4, SCGB2A1, SCIN, SCML4, SCN11A, SCN2B, SCN4B, SCNN1B, SCRT2, SCTR, SCUBE3, SDR16C5, SDR42E1, SDR9C7, SEC14L3, SEC14L4, SELENBP1, SELENOV, SEMA4A, SEMA5B, SEMA6A, SEMG2, SERPINF2, SERPING1, SESN3, SETBP1, SFRP2, SFRP5, SFTA2, SFTPA1, SFTPA2, SFTPC, SFTPD, SGPP2, SH2D1B, SH2D4B, SH3BGRL2, SH3GL2, SH3PXD2A, SHD, SHE, SHF, SHH, SHOX2, SIDT1, SIGLEC1, SIGLEC11, SIGLEC5, SIGLEC6, SIGLEC7, SIGLEC9, SIM1, SIM2, SIX2, SIX3, SIX6, SKAP1, SLC12A5, SLC12A8, SLC14A2, SLC15A1, SLC15A3, SLC16A11, SLC16A12, SLC16A8, SLC16A9, SLC17A7, SLC18A1, SLC18A3, SLC22A23, SLC22A7, SLC22A8, SLC24A4, SLC26A9, SLC27A2, SLC29A2, SLC30A2, SLC30A3, SLC32A1, SLC34A1, SLC34A2, SLC35D3, SLC35F2, SLC37A1, SLC38A3, SLC39A2, SLC47A1, SLC47A2, SLC4A11, SLC4A5, SLC52A3, SLC5A8, SLC60A1, SLC6A11, SLC6A17, SLC6A2, SLC6A20, SLC6A4, SLC6A7, SLC7A10, SLC7A3, SLC8A2, SLCO2A1, SLCO4A1, SLCO5A1, SLIT1, SLIT2, SLIT3, SLITRK3, SLPI, SMC1B, SMIM43, SMO, SMPD3, SMPDL3B, SMTNL2, SNAP91, SNRPG, SNTG1, SNX10, SORBS2, SORCS2, SORCS3, SOST, SOX14, SOX17, SOX18, SOX2, SOX21, SOX3, SOX7, SP5, SP7, SP8, SPAG11B, SPAG6, SPATA3, SPATA46, SPDEF, SPMAP2, SPMIP6, SPMIP8, SPNS3, SPON1, SPSB4, SPTBN2, SPTSSB, SPZ1, SRCIN1, SRD5A2, SRRM4, SRXN1, SST, SSTR2, SSTR3, SSTR4, ST14, ST18, ST6GAL1, ST6GALNAC1, ST6GALNAC2, ST6GALNAC5, ST8SIA2, ST8SIA4, ST8SIA5, STAB2, STAC, STAC2, STH, STK32A, STMN2, STOX2, STRA6, STRBP, STRC, STXBP2, STXBP5L, SULF2, SULT4A1, SUSD4, SVOP, SYCP1, SYCP2L, SYK, SYN2, SYN3, SYNDIG1, SYNPR, SYPL2, SYT13, SYT15, SYT2, SYT3, SYT5, SYT6, SYT8, SYT9, TAAR2, TAAR6, TAAR8, TAAR9, TAC3, TAFA3, TAFA4, TAL1, TAS1R2, TAS2R40, TBATA, TBC1D21, TBL3, TBR1, TBX10, TBX18, TBX20, TBX21, TBX4, TBXT, TC2N, TCF15, TCF7, TCP10L, TDRD10, TDRD5, TECTA, TECTB, TEKT1, TEKT3, TERB2, TERT, TESC, TESMIN, TEX101, TEX26, TEX44, TFAP2C, TFAP2E, TFF3, TGFA, TGM3, TGM6, TGM7, THBD, THBS4, THEM5, THNSL2, THPO, THRB, TIAM1, TLCD3B, TLR2, TLR8, TLR9, TLX1, TLX2, TLX3, TM4SF5, TMC2, TMC3, TMC6, TMC8, TMEM121B, TMEM125, TMEM132E, TMEM151B, TMEM174, TMEM176B, TMEM178A, TMEM179, TMEM229B, TMEM255A, TMEM266, TMEM37, TMEM45B, TMEM59L, TMEM61, TMEM63C, TMEM74B, TMIE, TMOD2, TMPRSS13, TMPRSS2, TMPRSS5, TMPRSS6, TNF, TNFAIP2, TNFRSF13B, TNFRSF14, TNFSF8, TNK1, TNN, TNNI1, TNNI3, TNNT1, TNNT2, TNNT3, TNXB, TOM1L1, TOR2A, TP53AIP1, TP73, TPD52, TPD52L3, TPPP, TPPP2, TPRX1, TRADD, TRAF5, TRARG1, TREM1, TREML2, TREML4, TRH, TRIM10, TRIM29, TRIM31, TRIM36, TRIM4, TRIM40, TRIM43, TRIM67, TRIM72, TRMT9B, TRPM2, TRPV6, TSHZ2, TSPAN18, TSPAN33, TSPEAR, TTBK1, TTC16, TTC22, TTC6, TTC9, TTLL10, TUB, TUBB2B, TULP1, TXNDC2, UBASH3A, UBD, UBL4B, UBQLN3, UBXN10, UCMA, UCN, UCN3, UCP1, UGT3A2, UNC5A, UNC5B, UNC5C, UNC5CL, UPB1, UPK2, UROC1, USH1C, USH1G, VANGL2, VAV3, VAX1, VAX2, VDR, VENTX, VGF, VGLL2, VIL1, VIPR1, VMO1, VRTN, VSIR, VSNL1, VSTM2L, VSX1, VSX2, VWA2, VWA3B, VWF, WAS, WBP2NL, WDFY4, WDR86, WDR88, WFDC12, WFDC2, WFDC5, WFDC6, WIF1, WNK2, WNK3, WNT10B, WNT3, WNT3A, WRAP73, WRN, WSCD1, WT1, XCR1, XKRX, ZACN, ZAN, ZAR1, ZBTB16, ZBTB7C, ZBTB8A, ZDHHC11, ZDHHC19, ZDHHC22, ZFHX2, ZFP3, ZFYVE28, ZG16, ZIC1, ZIC4, ZIC5, ZMYND15, ZNF185, ZNF19, ZNF211, ZNF232, ZNF296, ZNF311, ZNF423, ZNF467, ZNF541, ZNF574, ZNF660, ZNF80, ZP1, ZP2, ZPBP2, ZSWIM5
